Source: Rummagene, which extracts columns of genes from supplementary tables. Genes are given as human symbols even where the study used another organism, and not in the table's order.

Genes (160): SELPLG, TSPAN7, PECAM1, KIR3DL1, FASLG, CDH5, IL4R, SDC1, CD81, GP9, SIRPB1, TNFRSF9, CXCR1, CD93, LILRA5, CD80, CEACAM8, ITGA5, IL1R2, FLT3, CD53, FAS, CR1, CD58, KIT, ALCAM, FCGR1A, GYPA, ITGAE, CD209, SIGLEC7, CTLA4, CD69, CSF2RA, CD226, CD72, CD34, ITGB2, CD40LG, CD46, PDCD1LG2, CXCR3, CCR3, CCR7, CD109, TNFSF8, ITGB1, NCAM1, SPN, BSG, CD36, LAMP2, CD5, CD244, CCR6, CD9, THBD, CD55, SEMA7A, KDR, ITGB4, IL3RA, IL6ST, IL12RB1, L1CAM, ICAM3, CCR5, CD63, CD28, CD38, TLR2, CD86, KIR2DS1, CD177, NECTIN2, MME, ITGB3, SELL, CD40, FCAR, PTGDR2, CD24, CD274, CD47, MCAM, CD200, CR2, TNFRSF8, CD6, CD22, CD19, CD14, ENTPD1, TNFRSF1B, IL6R, SLAMF1, NGFR, LY9, FUT4, CSF3R, CD84, ITGA1, IL10RA, F3, ICAM1, PDCD1, PLAUR, LRP1, PTPRC, TNFRSF4, CD7, TFRC, THY1, TNFRSF13C, MRC1, CD151, VCAM1, DPP4, IL2RB, CD37, SELP, CD74, IL2RG, ITGA6, NCR2, CD27, CD164, ICAM2, INSR, FCER2, NT5E, B3GAT1, SELE, CD83, CD4, CD70, PSG1, CD99, IGF1R, LAMP1, CD33, CD180, NCR3, MUC1, CD48, IL7R, TNFRSF1A, ICOS, C5AR1, CD163, CD44, CD59, CXCR4, SEMA4D, IFNGR1, CD2, TNFRSF13B, KLRD1, KLRB1, ANPEP
Column: mmc2.xlsx-Heatmap-Specificity
Caption: (D) MFI ratio or (E) differential frequency (%) within GFP+ and GFP− populations (see **Table S1**)  Table S1. Heatmap Depicting the Results from the Cell-Surface Marker Screen, Related to Figure 3

Paper: PMC6135222
